Paper: PMC10953412
Gene lists read by software from the paper's tables and supplementary files (Rummagene). Names were converted to human gene symbols, whatever the organism studied; row order is not kept.

Column: IJC-152-1399-s001.pdf-3-Gene
Genes (28): ANOS1, ASCL1, CCDC110, CFAP43, CFAP54, CLMP, DDIT3, DKK1, DNAI7, EGR1, FAIM, GPR155, HEPACAM2, HYCC1, IQUB, LACTB, MYC, NFIC, PBDC1, PCDHB14, PCP4L1, PHOX2B, PTGDR, RTL1, SERPINI1, SLC6A2, ST8SIA3, ULBP1

Column: IJC-152-1399-s001.pdf-18-CFAP54
Genes (12): ANOS1, CCDC110, CFAP43, DDIT3, DNAI7, EGR1, GPR155, HYCC1, IQUB, PCP4L1, SERPINI1, ULBP1

Column: IJC-152-1399-s001.pdf-18-TFAP2B
Genes (14): ASCL1, CLMP, DKK1, FAIM, MACROH2A2, MYC, NFIC, PBDC1, PCDHB14, PHOX2B, PPEF1, RTL1, SLC6A2, ST8SIA3
